Gene lists read by software from the paper's tables and supplementary files (Rummagene). Names were converted to human gene symbols, whatever the organism studied; row order is not kept.

Genes (8): DDX3Y, EIF1AY, GAPDH, MAGEB1, MAGEB16, MIOX, NNAT, SVIP
Column: 13578_2025_1459_MOESM12_ESM.xlsx-Table_S2-Unnamed_0

Genes (5): CEP350, CEP78, RNH1, WWC2, ZMYND11
Column: 13578_2025_1459_MOESM12_ESM.xlsx-Table_S3-Unnamed_0

Genes (657): ABCA1, ABCB6, ABHD3, ABHD4, ABRACL, ACP3, ACSL4, ACTC1, ADAMTS1, ADGRB3, ADGRD1, ADGRG2, ADGRL2, ADI1, AGMO, AHSG, AKAP9, ALAD, ALAS2, ALCAM, ALDH18A1, ALKBH3, AMER1, AMMECR1, AMOT, ANK3, ANKRD31, ANKRD50, ANO3, AP5S1, APEX2, APOE, APOOL, AQP7, ARAP2, ARL13A, ARMC5, ARMCX5, ARPC5, ARRDC2, ASB11, ASGR1, ATF7IP, ATP11C, ATP6AP2, ATP7A, ATRX, ATXN1, B4GALNT2, B4GALT6, BBS7, BCAN, BCAP31, BCL9L, BCLAF3, BCS1L, BDH2, BDNF, BEX3, BLNK, BPHL, BRCC3, BRWD3, BTG2, C1GALT1C1, C1QTNF3, CA2, CA6, CADM3, CALB1, CALML5, CAPN6, CAV1, CBLN1, CC2D2A, CCDC160, CCDC167, CCDC172, CCDC71L, CCL17, CCNL2, CCS, CCSAP, CCT5, CD226, CD38, CD52, CD99, CDC20, CDIPT, CDKL5, CENPI, CENPX, CERS3, CES4A, CETN2, CHCHD4, CHI3L2, CHIC1, CHL1, CHM, CIST1, CITED1, CLDN1, CLDN9, CMC4, CMKLR2, CNBP, CNGA3, CNN3, COL18A1, COL1A1, COPG2, COQ6, COX7B, CPE, CPM, CPVL, CSKMT, CSTF2, CT47B1, CT83, CTTNBP2, CUL4B, CYB5R3, CYC1, CYLC1, CYP19A1, CYP4A22, DAP, DDX3X, DDX3Y, DDX4, DDX53, DHODH, DHRS9, DIAPH2, DIP2A, DKK1, DMAC2L, DMRT2, DMXL2, DNAH12, DNAJB4, DNLZ, DNPEP, DOP1A, DPCD, DPEP3, DTYMK, DUSP21, DYNC2I2, DYNLT3, DYRK3, ECI2, EDC3, EEF1D, EEF1G, EFHD2, EFNA1, EFNB2, EGF, EHBP1, EIF1AX, EIF1AY, EIF2S3, ELF4, ELL2, EMB, ENO3, ENOX2, ENPP3, ENPP4, ERCC5, EREG, ERGIC3, ERMARD, ERMP1, ETV3, EVI5, EXOSC4, FABP5, FADS2, FAM135A, FAM171B, FAM241A, FAM50A, FANCB, FASTK, FAXC, FBXO47, FHOD3, FKBP9, FLACC1, FLNA, FMR1, FMR1NB, FRK, FRMD8, FRRS1, FST, FTSJ1, FUNDC1, FUNDC2, FZD4, GABRA5, GCNA, GCNT3, GCNT4, GEMIN8, GFER, GHDC, GID8, GLA, GLB1L2, GMPR, GNGT2, GNL3L, GPANK1, GPR34, GPX4, GRIPAP1, GSTM3, GTF3A, GUCY1A1, HCFC1, HCK, HDHD5, HERC1, HERC2, HINT2, HMGA2, HMGN5, HNRNPH2, HOPX, HPGD, HS3ST1, HSD17B10, HSD17B8, HSPA1A, HUWE1, HVCN1, HYAL1, ICAM1, ID3, IDS, IER3, IGF2R, IGFBP6, IL1RAPL2, IL2RG, ING4, INHBA, ISYNA1, ITPKB, JAKMIP2, KANSL3, KCNH7, KCTD1, KCTD12, KDM6A, KIAA0319, KIF18B, KIF21B, KIF2B, KIF4A, KLF8, KLHL15, KLHL4, KLK7, L3MBTL3, LAD1, LAMP2, LAMTOR1, LCN2, LDHA, LGALS3BP, LGALS9, LIPH, LIPT2, LMAN2, LPAR1, LRATD1, LRCH2, LRRC66, LRRC72, LSM4, LY6G6C, MACC1, MAGEB1, MAGEB16, MAGED2, MAGEH1, MANBAL, MAP1LC3A, MAPK13, MARS1, MBNL3, MCTS1, MDH2, ME2, MED12, MED12L, MED14, MEIS2, MEIS3, METAP1D, METTL1, METTL27, MGARP, MGST2, MID1IP1, MIOX, MMD, MMGT1, MOGAT1, MORF4L2, MOSPD1, MOSPD3, MPPED2, MRI1, MRPL12, MRPL28, MRPL36, MRPL43, MSANTD3, MSL3, MSN, MTARC1, MTMR8, MUC13, MYDGF, MYG1, MYO1E, N4BP2, NANOS1, NBDY, NDP, NDUFA1, NDUFAF3, NDUFB11, NDUFS8, NDUFV1, NECAP2, NENF, NIF3L1, NKAP, NKRF, NLE1, NLRC5, NME4, NMT2, NNAT, NOSTRIN, NRK, NT5DC2, NTNG1, NUBP2, NUDT10, NUDT16, NUDT8, NUGGC, NXF2, NXT1, NXT2, OCRL, OFD1, OGFRL1, OGT, OSCP1, OTUD6A, OVGP1, P2RX4, P4HA1, PABIR2, PACC1, PAG1, PAGE4, PANX1, PATE1, PCDH7, PCK2, PCLAF, PDK3, PDLIM1, PEBP4, PEMT, PEX5L, PGRMC1, PHEX, PHF6, PHF8, PHLDA2, PIGA, PIGT, PIMREG, PIN1, PIN4, PLA2G7, PLAAT1, PLBD1, PLD1, PLD5, PLP2, PLXDC2, PMF1, PNMA1, PNMA2, POF1B, POMT2, PPA1, PPP1R9A, PPP2R3A, PQBP1, PRDM14, PRDX4, PREPL, PRICKLE3, PRKAG2, PRKG1, PRNP, PRPS1, PRPS2, PRRT1B, PSMB5, PSMD10, PTER, PTGS2, PTK2B, PTPMT1, PTPRN, PXDN, PYCR1, PYCR2, PYCR3, QSOX1, R3HDML, RAB34, RABGGTA, RABL2B, RADX, RALGAPA1, RAPH1, RASGRP1, RASGRP2, RBBP9, RBM41, RBMX2, RBP1, RBP4, REG3G, RELL1, RENBP, RGCC, RHBG, RHEBL1, RHOB, RICTOR, RMDN1, RNF113A, RNF17, RNF183, ROCK1, RORA, RPA4, RPGR, RPL13, RPL13A, RPL22L1, RPL36, RPL39, RPS6KA3, RPS6KA6, RPUSD4, RRAD, RRAGB, RREB1, RUVBL1, S100A13, S100A3, S100A5, SAMM50, SAMSN1, SAT1, SCIN, SCML2, SETX, SGMS2, SH3PXD2A, SHMT2, SHOC1, SHROOM2, SHTN1, SIK1, SIN3A, SLC13A2, SLC16A11, SLC25A14, SLC25A26, SLC25A5, SLC28A1, SLC30A2, SLC36A2, SLC36A3, SLC43A3, SLC5A5, SLC6A20, SLC9A3, SLCO4C1, SLCO6A1, SLITRK6, SMAD7, SMARCA1, SMARCC2, SMC1A, SNRPN, SNX12, SNX25, SNX5, SOS1, SOX21, SPIN2A, SRPX2, SS18L2, SSR4, ST6GALNAC2, STAG2, STC1, STEAP4, STEEP1, STIM2, STK39, SUGCT, SULT1A1, SULT1B1, SVIP, SYCP3, TAB3, TAF1, TAFAZZIN, TAMM41, TARBP2, TAT, TBC1D25, TBCE, TCEAL4, TCEAL8, TCEAL9, TENT5A, TEX101, TEX11, TEX13A, TEX13D, TGFBR2, THEM4, THOC2, TIFA, TIGD2, TIMM17A, TIMM50, TIMM8A, TIMP1, TIMP2, TKT, TLCD3A, TLE7, TM4SF1, TMEM107, TMEM116, TMEM120A, TMEM126B, TMEM131, TMEM164, TMEM243, TMEM35A, TMEM42, TMEM47, TMPRSS4, TMSB15B, TMSB4X, TNNC1, TNNI3K, TP53I11, TPD52L1, TPGS1, TPH1, TRAPPC2, TRAPPC6A, TRHDE, TRIB2, TRMT2B, TRPM8, TRPT1, TRPV3, TSHZ1, TSPAN1, TSPAN6, TSPAN7, TSPYL2, TSR3, TTC23, TTN, TUBA3E, TUBA4A, TUBA8, TUBG2, TXLNB, TXLNG, UBA1, UBE2A, UBQLN2, UBR1, UPF3A, UPF3B, UPK1A, UPK3BL2, UPP1, UPRT, UQCC4, UQCRC1, UROD, USP31, USP9X, USP9Y, USPL1, UTP14A, VBP1, VGLL3, VMA21, VPS13C, VPS8, WARS1, WDR18, WDR44, WDR72, WFDC2, XK, XKRX, YEATS2, YIF1A, YIPF6, ZBBX, ZBTB33, ZDHHC2, ZDHHC23, ZFP62, ZFX, ZFY, ZNF19, ZNF331, ZNF404, ZNF518B, ZNF711, ZNF75D, ZNF81, ZRSR2, ZXDB
Column: 13578_2025_1459_MOESM14_ESM.xlsx-DEGs-Unnamed_0

Genes (54): ATF7IP, BDH2, BRCC3, CHM, CMKLR2, CNBP, CPM, CYC1, DHODH, DTYMK, EIF2S3, ERCC5, FRMD8, FUNDC1, GMPR, GNL3L, GPANK1, GPX4, HERC2, HUWE1, KANSL3, LAMP2, MACC1, MAP1LC3A, MBNL3, MDH2, METAP1D, MYG1, NDUFAF3, NDUFS8, P4HA1, PEMT, PHF6, PIGA, PLAAT1, RHEBL1, RMDN1, RPL13A, RPL22L1, RRAGB, SLC25A26, SLC30A2, SNRPN, ST6GALNAC2, TARBP2, THEM4, TIMP1, TMEM164, TMEM42, TPD52L1, TRAPPC6A, UPF3B, UROD, YIF1A
Column: 13578_2025_1459_MOESM15_ESM.xlsx-overlap_between_DEG_and_AS-gene_name

Genes (49): ASB11, ATP2B3, CA5B, CD99, CHM, CNKSR2, CYBB, DDX3X, DGAT2L6, DMD, DRP2, EBP, EIF1AX, EIF2S3, GATA1, GPC3, GRPR, HMGB3, IL13RA2, KDM6A, MAGEH1, MAOB, MED12, MOSPD1, NLGN3, PHEX, PORCN, PRR32, PSMD10, RAB39B, RBM3, RENBP, SH3KBP1, SLC6A14, SMARCA1, SRPX, SUV39H1, TBL1X, TENM1, TLR7, TLR8, USP27X, USP9X, VSIG4, XIAP, XPNPEP2, ZCCHC12, ZFX, ZMYM3
Column: 13578_2025_1459_MOESM15_ESM.xlsx-Candidate_XCI_escapee-ARR3

Genes (15): ASB11, CD99, DDX3X, EIF1AX, EIF2S3, KDM6A, MAGEH1, MED12, MOSPD1, PHEX, PSMD10, RENBP, SMARCA1, USP9X, ZFX
Column: 13578_2025_1459_MOESM15_ESM.xlsx-overlap_between_DEG_and_escapee-CHM

Genes (501): A4GALT, ABI1, AGPS, AIFM2, ALDH5A1, ALG3, ALKBH1, ALKBH7, ANAPC15, ANAPC16, ANKRD11, ANKZF1, ANXA3, AOPEP, AP1S2, APIP, APMAP, APOO, APPBP2, APTX, ARFIP1, ARFRP1, ARL13B, ARMC8, ASB3, ASPH, ATE1, ATF7IP, ATP1B3, ATP5MF, ATP6V0E1, ATP6V1G3, ATP6V1H, ATXN2, AURKB, B9D1, BCLAF1, BFAR, BRD8, BRI3BP, BRWD1, BSPRY, BTF3, BTRC, CA9, CAB39L, CAMK1, CCAR1, CCDC15, CCNB3, CCP110, CCSER2, CDC14B, CDC16, CDC40, CDC45, CDC50A, CDCA3, CENPL, CENPM, CENPQ, CEP135, CEP19, CEP20, CEP350, CEP63, CEP78, CFAP20DC, CFAP410, CHCHD7, CHM, CHMP2A, CHTF18, CIAO2A, CLCC1, CLK4, CMC1, CMC2, CMKLR2, CNEP1R1, COA1, COA8, COPE, COX14, COX5A, COX6A1, COX7B2, CPAP, CPM, CRCP, CSNK2A2, CSRP2, CTSV, CTTN, CXXC1, CYP2S1, CYRIB, CZIB, DAB2, DBNL, DBT, DCTN4, DDX50, DECR1, DENND10, DERA, DERL2, DGUOK, DHCR7, DHDDS, DIS3, DISP1, DNAAF10, DNAJC24, DNASE2, DNTTIP2, DPH5, DPPA2, DRAM2, DRC8, DTWD1, DTYMK, DUS1L, DYNC1I2, E2F7, ECD, EDEM2, EIF2D, ELOC, EPB41, EPS15L1, ERCC5, ERI3, ESRP1, ETHE1, EXOC7, EXOSC1, EXOSC7, FAM133B, FAM161A, FAM221A, FAM3C, FBXO25, FDX2, FEZ2, FIP1L1, FKBP11, FKBP15, FRMD8, FYB1, FZD3, GALT, GAS7, GDE1, GET3, GIN1, GK5, GMCL1, GNPTG, GOLGA5, GPANK1, GPHA2, GPRC5C, GRPEL2, GTF2A2, GUF1, HAGHL, HEATR1, HERC2, HERC5, HERPUD2, HLCS, HMGN3, HNRNPA2B1, HNRNPC, HOOK3, HSD17B11, HSD17B14, HSD17B7, IDE, IFT27, IFT52, IFTAP, IMMP1L, INO80D, INPP5F, INTS10, INTS9, IQGAP2, IRF6, ISCA1, ITGB3BP, ITPA, KANSL3, KATNA1, KATNAL2, KIF2C, KIF9, KIFBP, KLHL35, KNTC1, KTN1, KYAT3, LAMP2, LAMTOR3, LARS1, LAS1L, LIN37, LNPK, LRIG2, LRRC28, LRRC51, LRRFIP1, LRRFIP2, LTO1, LYPLA1, LYPLA2, MAEL, MAGT1, MAPKAPK5, MAT2B, MBTPS2, MDP1, MED6, METTL17, METTL26, METTL5, MFF, MIA3, MIER1, MIX23, MKNK1, MMAB, MOCOS, MORC3, MORF4L1, MOSPD2, MPC1, MPRIP, MRAS, MRNIP, MRPL39, MRPL47, MRPS33, MRRF, MRS2, MTBP, MTCH2, MTF2, MTIF2, MTMR11, MTMR2, MTREX, MTRF1L, MUC20, MYL6, MYO1B, N4BP2L1, NAA20, NAE1, NAMPT, NANS, NARS2, NCAPH, NDUFB2, NDUFB8, NECAP1, NEIL1, NEIL3, NEK3, NELFE, NEMP1, NHLRC3, NOL3, NPC1, NSD1, NSMCE1, NSUN5, NT5C3B, NUB1, NUMB, NUSAP1, ODC1, ODF2L, P4HA1, PARD3, PARG, PARP14, PAXBP1, PCED1A, PDCD6, PDLIM7, PEMT, PFKFB4, PHB1, PHKG2, PIAS2, PIGA, PIGS, PIK3R4, PITPNB, PKP4, PLAAT1, PLEKHA8, PLEKHF2, PNPLA8, PNPT1, POLE2, PORCN, PPFIBP2, PPHLN1, PPP1R14D, PPP6R2, PRADC1, PRC1, PRDX2, PRIMPOL, PRKRA, PRMT2, PRODH, PRPF18, PRPF6, PRR14, PRSS8, PSMA7, PTPN2, PTS, QRSL1, R3HCC1, RAB11A, RAB24, RAB30, RABEP1, RABL3, RAD50, RAD51B, RAD54B, RASAL2, RASSF7, RBBP8, RBIS, RBM22, RBM39, RBM44, RBM4B, RBMS1, RBMS2, RBX1, RC3H2, RCC1L, RCE1, RCN2, RECQL, RER1, RFC1, RGS22, RIPK2, RMDN1, RNF4, RNH1, RP9, RPL26L1, RPL27A, RPS18, RPS24, RPS27, RPS3A, RRAGB, S100PBP, SARNP, SCAF11, SCML4, SCO1, SDHAF3, SEC13, SEC22A, SEC23B, SELENOS, SEPTIN4, SERPINB6, SETD4, SFSWAP, SFXN4, SHOC2, SIRT7, SLC17A5, SLC1A3, SLC25A26, SLC2A1, SLC30A2, SLC35D1, SLC66A1, SLC71A1, SLF1, SLTM, SMAGP, SMAP1, SMC4, SNAP47, SNAPC2, SNF8, SNRPN, SNURF, SNX1, SNX13, SNX6, SOAT1, SORBS1, SPATA22, SPIDR, SPTLC1, SRPK1, SRPK2, SRSF10, STARD3NL, STN1, STX2, STX8, STYX, SUZ12, SVIL, SWT1, TAF5, TAOK3, TARBP2, TBC1D1, TBC1D14, TBC1D7, TBCB, TCTN1, TDRKH, TET1, THAP5, THEM4, TIA1, TIMP1, TINF2, TM2D1, TM6SF2, TMC4, TMEM11, TMEM144, TMEM161B, TMEM38B, TMEM41B, TMEM42, TMEM62, TMF1, TMPO, TOP6BL, TOR2A, TP53BP1, TPD52L1, TPD52L2, TRA2B, TRAPPC13, TRAPPC6A, TRMT13, TRMT1L, TRUB2, TSPAN15, TSPAN31, TSTD1, TXNDC17, UBE2E3, UBLCP1, UBTF, UEVLD, UFSP2, UPF3B, UQCRB, UQCRC2, URB2, USP16, USP34, USP4, VAC14, VPS45, WBP11, WDR13, WDR45, WDR47, WHR1, WTAP, WWC2, XPA, XRCC2, YBEY, YIF1A, YPEL3, YTHDF3, ZC3H14, ZDHHC3, ZDHHC4, ZMYM5, ZMYND11, ZNF148, ZNF215, ZNF599, ZNF677, ZWILCH
Column: 13578_2025_1459_MOESM16_ESM.xlsx-SE-GeneID

Genes (106): ABCC5, ACAD9, ALDOA, ANAPC16, AP5M1, ARMC8, ASCC1, AZI2, BIRC6, BTBD1, CALD1, CAMK2G, CCDC66, CCDC68, CCT6A, CDV3, CENPF, CHAF1A, CLEC4E, COX14, COX17, COX6A1, CWC15, DCAF5, DDRGK1, DDX54, DERL2, DHODH, DNMT3A, DTYMK, EEF1AKMT1, EEF1B2, EIF2D, EIF6, ESF1, FIP1L1, GET3, GMPR, HNRNPA2B1, IDH3A, ILKAP, KIF20A, KRT8, LAMTOR4, LSM3, LYRM7, MAP1LC3A, MAPDA, METAP1D, MFF, MICOS13, MYL6, MYL7, MYNN, NAP1L1, NAXD, NEK3, NEU1, NFX1, NPM1, NSUN5, NUDT17, NUF2, PARK7, PLPP5, PORCN, PRDX1, PSEN1, QTMAN, RAB24, RAP1A, RARS2, RNF167, RPL13A, RPL17, RPL26L1, RPL35A, RPS19BP1, RPS3A, RWDD3, SDHD, SELENOK, SLC30A2, SLTM, SNRPE, SNRPN, SPRING1, SRSF10, SYNGR1, TACC3, TAF12, TAF9, TBC1D14, TFG, THAP5, TIMP1, TJP1, TMEM62, TSPAN31, TUBGCP6, UBE2D3, UQCC5, VAMP4, WDR45, ZC3H14, ZNF654
Column: 13578_2025_1459_MOESM16_ESM.xlsx-A5SS-GeneID

Genes (233): ABHD12B, ADGRG6, ADSL, AKAP8L, ALKBH7, ANAPC7, ANP32B, ANP32E, ANXA2, ANXA8L1, APIP, APTX, ARFGAP3, ARHGAP5, ARHGEF16, ARL6IP4, ATP1B3, ATP5F1A, ATP5MC2, ATP5MC3, AURKAIP1, BCAS4, BCLAF1, BDH2, BPIFA1, BRCC3, BTF3, CALM2, CAP1, CCAR2, CCDC15, CD81, CD9, CDK16, CDV3, CENATAC, CENPL, CENPT, CEP135, CFAP410, CHCHD5, CIB1, CIBAR1, CLIC1, CNBP, CNOT10, COA1, COG4, COPS2, COPS4, COX6B1, COX6C, CTSV, CWF19L1, CYC1, DAB2, DBF4, DUSP11, DUT, EFNA4, EIF2B4, EIF2S2, EIF2S3, ELOB, ERCC5, EZR, FAM3A, FKBP15, FNBP1L, FOLR1, FOXRED1, FTH1, FUOM, FXYD4, GCLC, GNL3, GNPTG, GPX4, GUF1, GUK1, H2AZ1, HEATR6, HNRNPA1, HNRNPA2B1, HP1BP3, HSPD1, HUWE1, HYPK, IDH3A, IDH3B, IFT27, IPO8, KRT8, KYAT1, LEMD2, MAP4, MBNL3, MDH2, METTL26, MIS18BP1, MRPS18A, MRPS26, MTARC2, MYG1, MYL5, MYL6, NACA, NAGA, NAP1L1, NCSTN, NDUFA7, NDUFS8, NECTIN2, NIFK, NMB, NOP2, NOP58, NT5C, NUDC, NUDT16L1, NUP85, ORC6, OSTF1, PALS1, PAXX, PCYT2, PDCD10, PDCD2, PDCD5, PDCD6IP, PDSS1, PHF10, PHF6, PIGH, PITPNB, PLS1, PNPLA4, PNPT1, POLR1H, POMP, PON2, PPCDC, PPIA, PPIB, PPIL4, PPP1R14B, PPP3CC, PPP6R3, PRDX2, PREB, PRXL2B, PSMB3, PSMC3IP, PTCD3, PTPN13, PTPN2, RAB24, RABAC1, RABEP1, RAD1, RAP1B, RBIS, RESF1, RHEBL1, RIMKLB, RNF181, RPIA, RPL10, RPL11, RPL13A, RPL22L1, RPL26L1, RPL36A, RPL4, RPP30, RPS14, RPS2, RPS25, RPS3, RPSA, RWDD2B, S100PBP, SCP2, SEC23IP, SEH1L, SELENOS, SEPTIN4, SETD6, SETD9, SGTA, SLC30A2, SLC30A9, SLC37A1, SMARCA4, SMPD2, SNRPD1, SPINT2, SPRING1, SRA1, SRP72, SRSF7, SSB, ST6GALNAC2, STXBP3, STYX, SUMO2, TAF1D, TBCB, TBL2, TC2N, TDRD3, TINF2, TMEM183A, TNFRSF12A, TP53I3, TPM3, TRAF6, TRMO, TRMT13, TRMT5, TRNT1, TSEN54, TSPAN31, UBL5, UQCRB, UTP25, VPS26A, YWHAQ, ZDHHC16, ZNF215, ZNF512, ZNF599, ZNHIT3
Column: 13578_2025_1459_MOESM16_ESM.xlsx-A3SS-GeneID

Genes (121): ABHD18, ADAT2, ANP32B, ANXA2, ARIH2, ARL6IP4, ASB3, ATE1, ATP1B3, ATP5MJ, ATP6V1B1, BARD1, BFAR, BRIX1, CAMTA1, CCDC18, CCSER2, CDC14B, CHCHD7, CHD6, CLIC1, CMC2, CNN2, COA1, COX14, COX6B1, DAB2, DBT, DEGS2, DGUOK, DPH3, DPPA2, DPPA3, EIF2D, ETHE1, FAR1, FUNDC1, GNL3L, GUF1, HLCS, HMGN3, HNRNPA2B1, HNRNPM, INIP, IQCB1, ISCA1, IVNS1ABP, LCMT1, LRRC28, LSM11, MACC1, MAPKAP1, MICOS10, MMADHC, MPHOSPH8, MPV17, MRPS33, MTHFD2, MYL6, MYNN, MYO1B, NAA20, NCAPH, NDUFAF1, NDUFB9, NSRP1, NUMB, ORC4, PHACTR4, PIK3R4, PITPNB, PLEKHF2, PNPLA4, PPHLN1, PPIA, PRDX1, PRDX2, PTGR1, PTPN2, RBM4, RBX1, RCN2, RELCH, RESF1, RNH1, RPAP2, RPL26L1, RPS9, SDHAF3, SLC25A26, SLMAP, SLTM, SMIM20, SNRPG, SNRPN, SNX6, SPRING1, SRSF12, STPG1, TARBP2, TDRD3, TEX30, TFDP2, TFG, TIMP1, TMEM139, TMEM164, TMEM183A, TMEM62, TOP2B, TSACC, TSPAN31, UCHL3, UQCRB, USP34, WSB1, ZNF215, ZNF77, ZNF829, ZWILCH, ZZZ3
Column: 13578_2025_1459_MOESM16_ESM.xlsx-MXE-GeneID

Genes (72): AMD1, ARAF, ASPH, ATP5F1A, ATP5F1B, ATP5MF, BRMS1, CAP1, CCT4, CDV3, CLIC1, CLPX, COMMD3, COMTD1, COPS6, CTSV, FBL, GADD45B, GTF2H2, GUK1, HDAC1, HNRNPA1, HNRNPA2B1, HYPK, IDH3B, IFRD1, KRT8, MAP3K7, MAPRE1, MRNIP, MRPL2, MRPS26, MTFR1L, MTPAP, MYL6, MYL7, NACA, NAGA, NDUFAF3, NHERF1, PDIA6, PPIA, PPP1CA, PSMC3, PSME1, PTPN2, RIMKLB, RNH1, ROCK2, RPL11, RPL18, RPL22L1, RPRD1A, RPS11, RPS18, RPS21, RPS3, RTP3, SNX22, SPPL2A, TIMP1, TMEM147, TMEM219, TMSB10, TRIM37, TRPV2, TSPAN31, UBAC1, UBL5, UROD, WTAP, ZNF454
Column: 13578_2025_1459_MOESM16_ESM.xlsx-RI-GeneID

Genes (88): AGPS, AIFM2, ALG3, APIP, APMAP, APPBP2, APTX, ARFIP1, ATP6V1H, CAB39L, CAMK1, CDC50A, CENPL, CHM, CNEP1R1, CSNK2A2, CSRP2, CXXC1, DECR1, DERA, DNASE2, DRAM2, EPB41, ERI3, FKBP11, GALT, GAS7, GDE1, GIN1, GUF1, HERC2, HERPUD2, HSD17B11, HSD17B14, IQGAP2, ITPA, KIF2C, LAMP2, LAMTOR3, LARS1, LAS1L, MAT2B, METTL17, MOCOS, MTBP, MTF2, MTREX, N4BP2L1, NAA20, NAE1, NAMPT, NDUFB2, NSMCE1, NSUN5, PHKG2, PIGS, PTS, RAB11A, RAB24, RBX1, RCC1L, RCN2, RPL27A, RPS3A, SCO1, SLC25A26, SLC35D1, SNAPC2, SNRPN, SPTLC1, STARD3NL, STX2, TARBP2, TBC1D1, TDRKH, TINF2, TM2D1, TMC4, TMEM161B, TMEM38B, TRAPPC6A, TSPAN31, UBTF, UFSP2, USP4, VAC14, YIF1A, ZMYM5
Column: 13578_2025_1459_MOESM17_ESM.xlsx-female-biased_SE_domain-associated_gene

Genes (121): ALDH5A1, ANXA3, AOPEP, APMAP, ARFRP1, ASB3, ASPH, ATE1, ATP6V0E1, ATP6V1G3, AURKB, CDC14B, CENPM, CFAP410, CMC1, COA8, COPE, COX5A, CPM, CRCP, CTSV, CTTN, CYP2S1, CZIB, DBNL, DBT, DGUOK, DHDDS, DNAJC24, DPPA2, DTYMK, ECD, ETHE1, EXOSC7, FAM161A, GET3, GNPTG, GPRC5C, GTF2A2, HAGHL, HMGN3, HSD17B7, IFT27, INTS10, ITPA, KIFBP, KNTC1, LRRFIP1, LTO1, LYPLA1, LYPLA2, MAEL, MAGT1, MAPKAPK5, MDP1, MED6, METTL26, MFF, MKNK1, MRNIP, MRPL47, MRS2, MTIF2, MTRF1L, MYL6, NAA20, NANS, NCAPH, NDUFB8, NECAP1, NEIL1, NEMP1, PARP14, PDCD6, PFKFB4, PHB1, PLAAT1, PNPT1, PRDX2, PSMA7, PTS, RABEP1, RAD51B, RAD54B, RASSF7, RBM22, RBM4B, RBX1, RCE1, RER1, RFC1, RNH1, RPL26L1, RPS18, SEC13, SEC23B, SEPTIN4, SFXN4, SHOC2, SLC25A26, SLC66A1, SNF8, SNX6, STN1, TAF5, TBCB, TCTN1, THEM4, TIMP1, TMEM144, TOR2A, TRAPPC13, TSPAN15, TSTD1, TXNDC17, UEVLD, UPF3B, UQCRC2, VPS45, WHR1, ZWILCH
Column: 13578_2025_1459_MOESM17_ESM.xlsx-male-biased_SE_domain-associated_gene

Genes (861): ABCB7, ABHD11, ABRACL, ACOT13, ACP1, ACP3, ACP6, ACSL4, ACTA1, ACTC1, ADAM20, ADAT1, ADGRL2, ADI1, ADIPOR2, ADK, ADRM1, ADSL, AHSG, AKAP9, AKIRIN1, ALAD, ALAS2, ALCAM, ALDOA, ALKBH3, AMMECR1, AMOT, ANKRD31, ANKRD45, ANP32B, ANP32E, AP5S1, APEX2, APOE, APOO, APOOL, APTX, ARAP2, ARL10, ARL13A, ARMC5, ARMC8, ARMCX5, ARPC5, ART4, ATF7IP2, ATG4A, ATP11C, ATP5F1A, ATP5F1B, ATP5F1C, ATP5F1D, ATP5IF1, ATP5MC1, ATP5MC2, ATP5MC3, ATP5MF, ATP5MG, ATP5MJ, ATP5PB, ATP5PD, ATP5PF, ATP5PO, ATP6AP1, ATP6AP2, ATRX, AURKB, B9D1, BANF1, BCAN, BCAP31, BCO2, BDH2, BDP1, BECN1, BEX3, BICD2, BLOC1S6, BOLA2B, BRCC3, BRWD1, BUD31, C1GALT1, C1GALT1C1, C1QBP, CA2, CA6, CACYBP, CALB1, CALM3, CAPN6, CASP3, CBX3, CCDC167, CCDC71L, CCNA2, CCNB1, CCNDBP1, CCNF, CCNG1, CCNL2, CCT6A, CCT7, CD24, CD2AP, CD46, CD48, CD52, CD99, CDC20, CDC42, CDC5L, CDC73, CDCA3, CDIPT, CENPH, CENPI, CENPX, CES4A, CETN2, CHCHD3, CHCHD4, CHCHD5, CHM, CIAO1, CIB1, CITED1, CLIC4, CLK3, CLN8, CLPP, CMC2, CNBP, CNN3, COA1, COL1A1, COMMD6, COPS3, COPS6, COPZ1, COQ6, COX4I1, COX5B, COX6A1, COX6B1, COX7A2L, CPE, CRELD2, CSKMT, CT47B1, CTTNBP2, CUEDC2, CYC1, CYLC1, CYP4A22, DAP, DBI, DBT, DCAF6, DCTN2, DCTN3, DCTPP1, DDX3X, DDX3Y, DDX4, DDX47, DECR1, DHODH, DHRS9, DKK1, DMAC2L, DMD, DNAH12, DNAI1, DNAJC2, DNAJC8, DNAJC9, DPCD, DPH3, DPH5, DPPA4, DRG1, DSG3, DTYMK, DUT, DYNC1I2, DYNLT3, E2F5, ECE2, EDC3, EEF1D, EEF1G, EEF2KMT, EFCAB11, EFHD2, EFNA1, EFNB2, EIF1AD, EIF1AX, EIF1AY, EIF2B2, EIF2S2, EIF2S3, EIF4A2, EIF4E, EIF4H, EIF5, ELF5, ELOVL1, ELP5, EMB, EMG1, ENPP1, ENPP4, EPCAM, ERBIN, ERCC5, ERGIC3, ERH, ERI3, ERO1A, ESF1, ETFA, ETFB, EVI5, EXOC6B, EXOSC1, EXOSC4, F8A1, FABP5, FADS2, FAM171B, FAM241A, FAM50A, FARSB, FAT1, FAU, FAXC, FCF1, FCHSD2, FDX1, FDX2, FHOD3, FKBP1B, FLYWCH2, FMR1NB, FOLR1, FREM1, FUNDC1, FUNDC2, FUOM, FYRD1, FZD4, GART, GATA3, GATAD1, GCNA, GCNT4, GEMIN7, GEMIN8, GFER, GKAP1, GLA, GLE1, GLOD4, GLRX2, GMPR, GNAS, GNG10, GNGT2, GNL3, GNL3L, GNPNAT1, GNPTG, GOLM2, GOPC, GORAB, GOSR2, GOT1, GPKOW, GPR34, GPX4, GPX8, GRPEL1, GSTA4, GSTM3, GTF2E2, GTF2H2, GTF3A, GUK1, H2AZ2, HAUS2, HCFC1, HCK, HDDC3, HERC5, HIKESHI, HMGA2, HMGN3, HMGN5, HNRNPA1, HNRNPH2, HPGD, HSD17B10, HSD17B8, HSH2D, HSPA8, HSPE1, ICAM1, IDH3A, IDH3B, IDH3G, IDS, IFT22, IGBP1, IGF2R, IGFBP6, IGSF5, IKBIP, IL18, IL2RG, ILF2, IMP3, INO80C, IPO7, IRF6, ISOC2, ISYNA1, ITGB1BP1, ITPKB, JAKMIP2, KARS1, KCTD12, KGD4, KIF18B, KIF4A, KLF8, KLHDC8B, KLHL15, KRTCAP3, KTI12, LAMP2, LAMTOR1, LAMTOR2, LDHA, LEPROT, LIN37, LIPH, LIPT2, LMAN1, LOXL2, LPAR1, LRCH2, LSM4, LSM7, LYPLA1, LYRM7, MACC1, MAGEB1, MAGEB16, MAGT1, MAK16, MAP1LC3A, MAPK6, MCAM, MCL1, MCTS1, MDH2, MED10, MED12, MED14, MED19, MED29, MED31, MEIS3, METAP2, METTL1, METTL26, METTL2A, MGA, MGARP, MICOS10, MID1IP1, MIOX, MIPEP, MLX, MMD, MMGT1, MORF4L1, MORF4L2, MOSPD1, MOSPD2, MPHOSPH10, MRPL11, MRPL12, MRPL13, MRPL15, MRPL18, MRPL2, MRPL21, MRPL23, MRPL28, MRPL34, MRPL36, MRPL37, MRPL42, MRPL43, MRPL45, MRPL46, MRPL47, MRPL52, MRPL57, MRPL58, MRPS10, MRPS11, MRPS12, MRPS15, MRPS18A, MRPS18B, MRPS21, MRPS25, MRPS30, MRPS7, MRRF, MRTO4, MSL3, MSN, MTCH2, MTFP1, MTHFD2L, MTMR8, MTX1, MUC21, MYDGF, MYEF2, MYO1E, MYOF, MYOM1, NAA20, NAA60, NAALAD2, NACA, NANOS1, NANS, NBDY, NCBP2, NDE1, NDFIP2, NDUFA1, NDUFA10, NDUFA11, NDUFA12, NDUFA13, NDUFA7, NDUFA8, NDUFA9, NDUFAF3, NDUFAF8, NDUFB11, NDUFB7, NDUFB8, NDUFC1, NDUFS3, NDUFS6, NDUFS7, NDUFS8, NDUFV2, NECAP1, NECAP2, NENF, NFKBIB, NFU1, NFYC, NHEJ1, NIF3L1, NIFK, NKAP, NKRF, NLE1, NME1, NME4, NPL, NT5C, NUDT1, NUDT10, NUDT16, NUGGC, NUP58, NUTF2, NXF2, NXT1, OGFRL1, OGT, OIP5, OTUB1, OTUD6A, OTUD7B, P2RX4, P4HA1, PA2G4, PAAF1, PABIR2, PAFAH1B2, PAGE4, PAICS, PAPOLA, PBDC1, PCCB, PCGF6, PCID2, PDK3, PDLIM1, PDZD11, PEBP1, PEBP4, PEMT, PET100, PFDN2, PFKFB3, PGAM1, PGRMC1, PHB1, PHEX, PHF14, PHF6, PHGR1, PHKB, PIGA, PIN4, PITPNB, PKN2, PLBD1, PLP2, PMF1, PNMA2, POF1B, POLB, POLR2E, POLR2G, POLR2I, POP7, PPA1, PPP1R15B, PPP4R3C, PQBP1, PRDX4, PRKCA, PRKG1, PRP4K, PRPS1, PRRC2C, PRSS16, PSMB1, PSMB3, PSMB4, PSMB5, PSMB6, PSMB9, PSMC3, PSMC3IP, PSMC4, PSMD10, PSMD13, PSMD14, PSMD8, PTER, PTPMT1, PTPN2, PTPRN, PYY, QARS1, RAB34, RABIF, RABL3, RACK1, RAE1, RALGAPB, RANBP1, RASGRP2, RBBP7, RBM10, RBM4, RBM48, RBMX2, RBP4, RBX1, RC3H2, REG3G, RER1, REXO2, RFC3, RFC5, RMDN1, RMI2, RNF103, RNF113A, ROCK1, ROCK2, RP2, RPGR, RPL10, RPL10A, RPL11, RPL12, RPL13, RPL13A, RPL14, RPL15, RPL17, RPL18, RPL18A, RPL19, RPL22L1, RPL23A, RPL24, RPL26, RPL26L1, RPL27, RPL27A, RPL29, RPL3, RPL32, RPL34, RPL35, RPL35A, RPL36, RPL36A, RPL37, RPL37A, RPL39, RPL4, RPL6, RPL7, RPL8, RPL9, RPLP2, RPP14, RPS10, RPS11, RPS13, RPS14, RPS15, RPS15A, RPS16, RPS17, RPS18, RPS19, RPS24, RPS3, RPS3A, RPS4X, RPS5, RPS6, RPS7, RPS8, RSPO3, RTF1, RTF2, RUVBL1, SAMM50, SAP18, SAT1, SDHAF2, SDHB, SEC14L1, SEC23IP, SELENOH, SEPTIN7, SETX, SHROOM2, SIK1, SIRPA, SKA3, SLC1A3, SLC20A1, SLC25A3, SLC25A5, SLC30A2, SLC35B1, SLC35F4, SLC36A3, SLC37A1, SLC38A11, SLC6A20, SLC7A6OS, SLC9A3, SLC9C1, SLITRK2, SLK, SMARCC2, SMC1A, SMC6, SMDT1, SMIM12, SMIM20, SMTN, SNRNP40, SNRPA1, SNRPB, SNRPC, SNRPD1, SNRPD3, SNRPN, SNURF, SNX10, SNX12, SNX18, SNX6, SOCS4, SPAG7, SPC24, SPINT2, SPRYD4, SRFBP1, SRP9, SRSF7, SS18L2, SSR1, SSR4, ST13, ST6GALNAC2, STAG1, STAG2, STEEP1, STOML2, STRN, SULT1A1, SURF2, SVIP, SYAP1, SYCE1L, SYCP3, SYT5, TAMM41, TBCE, TCEAL4, TCEAL8, TCEAL9, TET1, TEX11, TEX13A, THEM4, THOC1, THOC2, TIGAR, TIGD2, TIMM10, TIMM17B, TIMM50, TIMM8A, TIMP1, TIMP2, TKT, TLE7, TM4SF1, TMED4, TMEM107, TMEM11, TMEM120A, TMEM126B, TMEM170A, TMEM208, TMEM223, TMEM243, TMEM267, TMEM41A, TMEM42, TMEM47, TMSB15B, TMSB4X, TMX2, TP53I11, TPM3, TPP1, TRAPPC1, TRAPPC13, TRAPPC2, TRAPPC4, TRAPPC6A, TRHDE, TRIB2, TRMT112, TRNAU1AP, TRPT1, TRRAP, TRUB2, TSPAN1, TSPAN31, TSPAN6, TSR2, TSTD1, TTC21B, TUBA4A, TUBA8, TUBG1, TUBG2, TWF1, TXLNG, TXN2, U2AF1, UBA1, UBA5, UBE2A, UBE2C, UBE2J1, UBE2L3, UBE2N, UBE2V1, UBL7, UBQLN2, UBR1, UBR3, UGP2, UPP1, UQCC3, UQCC4, UQCR11, UQCRB, UQCRC1, UQCRC2, UQCRQ, UROD, USE1, USP15, USP7, USP9X, USP9Y, VAMP7, VBP1, VDAC1, VDAC2, VMA12, VMA21, VPS28, WDR44, WDR45, WDR53, WFDC2, WHR1, XK, YBX1, YIF1A, YIPF1, YIPF6, ZBTB33, ZDHHC4, ZFP42, ZFX, ZFY, ZMAT2, ZNF200, ZNF280B, ZNF331, ZNF404, ZNF45, ZNF518B, ZNF75D, ZNF81, ZSWIM6, ZXDB
Column: 13578_2025_1459_MOESM18_ESM.xlsx-differential_isoforms-gene_id

Paper: PMC12392601 (part 1 of 2)
